Source: Rummagene, which extracts columns of genes from supplementary tables. Genes are given as human symbols even where the study used another organism, and not in the table's order.

Genes (9): ABL1, AKT1, AMPH, AURKA, PLK1, PRKCD, PRKCE, PRKCZ, YWHAZ
Column: CTM2-14-e1801-s001.docx-0-Gene_Info

Genes (8): APOC2, CD36, HSD17B13, IRS1, LRP1, NSDHL, PTGDS, SCD5
Column: CTM2-14-e1801-s001.docx-1-Gene_ID

Genes (8): AGO2, AKT1, CD36, FABP1, FASN, YTHDF1, YTHDF2, YTHDF3
Column: CTM2-14-e1801-s001.docx-6-Antigens

Paper: PMC11303264
